Paper: PMC8857234 (part 2 of 3)
Gene lists read by software from the paper's tables and supplementary files (Rummagene). Names were converted to human gene symbols, whatever the organism studied; row order is not kept.

Column: 41598_2022_6752_MOESM11_ESM.xlsx-significantly_regulated_genes-Gene
Caption: weeks during convalescence (Fig. 5a). First, we generated transcriptomes from 28 Alpha patients and **10**  Supplementary Table 10
Genes (274): PDE3A, STOM, TNS1, FLT3LG, CRTAM, PTH2R, ANO2, EHD2, LINGO3, PLAG1, MKRN3, RUNDC3A, BCL2L1, TMEM204, ARHGEF37, CDC45, BPI, CEACAM6, PRSS3, TELO2, PLEKHG4, FBN1, KLF5, PLTP, RNASE3, STRADB, VPREB3, KIF4A, PCYT1B, FBLN2, SQLE, KNL1, MELK, IRAK2, FZD5, ARHGAP20, CTNNAL1, FHDC1, IGF2BP2, KIF14, EPB42, DYRK3, BUB1B, TNFRSF8, RPS28, LCN2, FCGBP, RAB13, TPX2, ERG, GPA33, MAJIN, ODAD4, RHPN1, TTC7B, SULT2B1, SDC4, ANLN, PRRT1, LTB, H2AC13, P2RY1, TCN1, ANK1, KLF10, MFSD2A, CA1, DOK4, STOX2, SCAMP5, STMN3, NOS3, SNCA, PLEKHG5, MKI67, ABCA13, E2F2, IL36A, SNPH, DIAPH3, ZNF628, RNF144B, MPL, TMEM177, GPC2, NCAPH, ITGB3, SH3TC2, SLC7A5, PRRT4, CKAP2L, KLHDC8A, TEKTIP1, PRAP1, AXIN2, EMP1, LARGE2, TARM1, HTRA3, RGS16, PHYHD1, PNPLA1, KCNE1, TRHDE, HMMR, COX20, SH3PXD2B, YPEL4, OR2B11, PCSK6, LRRC36, DNAH6, PDE2A, ANAPC11, VEPH1, JCAD, MROH5, TRIM58, SHROOM4, LDB3, PLK2, INPP1, SLC16A1, PTP4A3, RNASE2, RAP1GAP, CDC25A, KEL, LTF, PLAU, PRRG2, ESPL1, PLAAT1, WDR97, GMPR, C2orf81, SELP, LTBP1, MAOA, SPINK4, IQGAP3, RRM2, SERPINB10, ABLIM3, BEST3, NSG2, FBXO15, RPL36, NACAD, CRMP1, ALS2CL, MGLL, TIMP3, KCNH4, MMP8, BOLA1, COL11A2, TUBB2A, TRAPPC6A, EREG, ANKLE1, HAGHL, TMCC2, DCHS1, SLC6A8, ADAMTS2, SPTA1, TRIM50, BBOF1, FKBP5, IFIT1B, PIWIL4, FAM86B1, FRRS1, CNKSR3, DYNLT5, SLC24A3, NRIP3, KANK2, SLC6A9, SHISA7, LTBP3, PC, FAXDC2, MYL9, ETV5, NUSAP1, RYR2, ASPM, NLGN2, NXF3, DTL, EXO1, CLEC1B, MMP11, KCNK5, EPCAM, S1PR4, ARL4A, RUMY2, BRICD5, ROBO3, HJURP, UTS2B, BEX1, NOCT, SPRY2, SLC1A3, CKAP4, AHSP, COL17A1, CHEK1, NPTXR, ARRDC4, BPGM, KLF16, CLSPN, PRR16, LRRN3, DMTN, CORO6, CR1L, GPR84, MCM10, TMEM158, RGS6, MEIS2, OBSCN, CLIC2, VEGFC, OMD, GSPT1, VSIG10L, PGAM2, GPR63, SACK1A, RASA4, EVC, SLC2A4RG, ZNF296, ESCO2, MAFK, THEM6, TNFAIP3, MPIG6B, LPL, OSBP2, ELL2, EGF, NEK2, CACHD1, NFKBIA, GPT, TEX22, E2F8, CALD1, PTGS1, ITGA9, LMF1, PRG2, SOX6, RNF10, CXCR6, CEACAM8, SLC8A3, SHB, SLC27A2, PTTG1, PPP1R15A, AMHR2, OLR1, LY6G6F, XK, FLYWCH2

Column: 41598_2022_6752_MOESM9_ESM.xlsx-significantly_regulated_genes-Gene
Caption: Supplementary Table 8
Genes (449): KIF2C, AMIGO1, ELOVL3, CENPF, IFI44, APBB2, DIAPH3, EREG, ASPM, C1QB, CA6, DSCC1, SERPINA11, SMCO4, LRRN3, DCHS1, SPEG, TRIM6, ARG1, FRMD3, NCAPH, TMEM144, SIGLEC14, MT2A, GGH, IL1R2, LEF1, STOM, TOP2A, CXCL2, MND1, FAM20C, KCNK5, IL10, MS4A3, TMEM45A, IFIT1B, GPA33, XK, KCNE1, VEGFC, KANK2, AFF2, KCNN3, LRRN1, CNN3, DRC1, FSTL3, PLAG1, FN1, ITGB3, MGST1, FBXO6, FOLR3, FMN1, SCRG1, TMEM8B, EPHX2, CYP7A1, TROAP, FCGBP, TLR5, CEBPE, GAS2L1, EGR2, HTRA1, ARHGAP29, EGF, AQP10, GINS1, ABCA9, SLC4A10, RASGRF1, MGLL, TACSTD2, PEAR1, KLF5, PTGFR, H2AC13, H4C4, PRUNE2, NRGN, PLXDC1, CLEC12A, CACNA1E, GPER1, CDH1, COL11A2, CD274, TAS2R40, COL9A2, FLT3, FLT1, TRABD2A, IRAK3, SNX32, SAMD15, CDKN2A, TPST1, PLXNB3, GYG1, CCNA2, SAP30, HAVCR1, ZBED2, NT5E, HP, CCR7, H3C6, IFIT3, NKD1, PDE3A, ETV7, ECHDC3, CLTCL1, CEP55, CDON, ALDH1A3, SLC1A3, SORT1, GOLGA6L9, FBXO39, CSF1, FOXC1, CALD1, FCGR1A, COL17A1, RNASE2, CLEC12B, ANKRD34B, ITGA7, FIGNL2, MCEMP1, IFI6, BCL2L15, SERINC2, P2RY6, DHRS3, HSPG2, NOS3, RETN, EEIG1, RCVRN, HTRA4, ZBTB32, INSC, EGR1, LTF, AZU1, PMEL, CARD6, MYO10, EPPK1, FKBP5, HK3, CKS2, APBA1, CYP2B6, GINS2, LHFPL2, ERBB3, CEBPD, ATP8B4, PCSK6, AHSP, FGF9, IFI27, CENPM, GP9, FAM151B, FOSB, CLU, C1orf226, GRB10, SMIM10L2A, EDA2R, CLNK, LY6E, CENPE, EPSTI1, ABLIM3, SLC27A2, CAMK4, NLRC4, FAM229B, POLQ, KIF18B, KLHL3, KIF14, ATG9B, SMTNL1, SATB2, NELL2, CLEC1B, STAC, KIF4A, PRR16, SERPINB10, CDCA2, OXNAD1, OASL, CHIT1, DEFA4, MAPK12, STRC, ALS2CL, ANXA3, SH3PXD2B, ASGR2, HBD, ATP2C2, CCDC68, SMARCA1, OLFML2B, CCR9, ERG, HMMR, DTL, LCN2, TPX2, RASGRF2, KL, DSC1, KNL1, CMTM5, CCNB1, CRISP3, APBB1, CLEC5A, ABLIM1, PGLYRP1, MAN1C1, PARVA, ZNF157, AK4, SERPINB2, AK5, IFIT1, SFRP1, DZIP1L, S100A9, BCAT1, E2F1, DACH1, TMTC1, EDAR, NLGN2, FBN1, PCLAF, CUX2, ACER1, VSIG10, SKA1, LTBP3, GPT2, JCAD, GLDN, S100A8, AKR1E2, ESCO2, SCD, CENPW, PNPLA1, CDKN2B, CEACAM8, DCANP1, ABCA13, MS4A4A, LDB2, CTSG, NUSAP1, CXCL10, NTSR1, CDCA5, ABCA6, CDT1, SHCBP1, OTOF, MMP9, C3AR1, ALOX15B, S100A12, EGR3, CACHD1, ROBO1, TTK, AICDA, MUC19, BUB1, TCF7, AXIN2, RBM20, CAMP, H3C4, GBP6, CBS, ISG15, CDHR3, EPCAM, ZNF662, EXPH5, ITGA2B, PRRG4, CDC6, ESPL1, PROS1, SLC28A3, KIF20A, VSTM1, LY6G6C, BMAL2, SPATS2L, PFN4, KIF11, TCN1, GYS2, HERC5, EPHB2, PLPP3, PSTPIP2, MFSD2B, PHYHD1, OSBP2, EXO1, E2F7, PTX3, CEACAM6, TCN2, CD24, HJURP, MAFB, MAB21L3, PTPRF, OAS3, ADGRA3, PIWIL4, MMP8, DNASE1L3, SFTPB, CDKN3, RNASE3, AURKA, BPI, GMPR, TNFRSF21, SPATC1, E2F2, TMEM132D, FAM153A, FFAR3, CDC20, APOL4, RRM2, RBPMS2, CDC25A, CD163, CD177, BEX5, VSIG4, MARCO, FRRS1, OLR1, PLSCR4, DEPDC1, CMPK2, MYL9, AANAT, MTUS1, PPBP, DAAM2, DNAH6, OAS1, B3GNT7, ANKRD22, TRIM58, KIF23, RAB13, MMP19, ZNF541, INHBB, KRT2, BIRC5, SLPI, LPL, RCAN3, SHROOM4, CKAP2L, SYN2, NUP210L, CIMAP1B, CEACAM1, SERPING1, SPTLC3, TMIGD3, MCM10, DLGAP5, PLEKHH2, RMI2, OLFM4, FOSL1, DSC2, IL18R1, FUT7, SLC7A8, PBK, PFKFB2, CLSPN, CCNB2, RAB32, GBP1, NRN1, AIM2, ZNF608, VNN1, TMEM158, TK1, IFI44L, NXF3, CD40LG, SAMD14, STUM, FBLN2, KREMEN1, RSAD2, MPO, FCRL5, GTSE1, CDK1, ITGA9, ANLN, BUB1B, UBE2C, H2BC12, SLC2A5, MKRN3, CIT, TRIP13, MYBL2, TREML1, KIF15, LARGE1, OBSCN, MKI67, E2F8, GABRR2, GALNT14, KEL, NCAPG, BATF2

Column: 41598_2022_6752_MOESM8_ESM.xlsx-67_genes_in_all_variants-Alpha_vs_Alpha_EK
Caption: with the Beta variant15. Out of the 122 genes overexpressed in the Alpha+E484K patients, 6**7**  Supplementary Table 7
Genes (61): CTSG, INHBA, CHIT1, PHF13, DEFA4, LTF, TENT5A, CAMP, F3, MPO, EMP1, LCN2, KLF10, NECTIN4, SPRY1, NRIP3, BPI, SIK1, RGPD1, GADD45G, GADD45B, SLC2A5, PIM3, CD24, PCOLCE2, VASN, CDCA4, COXFA4L3, TUBB6, MT1X, SOCS3, MT1F, MS4A3, CHRM4, IER5, HBEGF, LPO, MAFB, DZIP1L, TKTL2, SLC28A3, RGCC, FUT4, OLFM4, PLAU, CD83, RNASE3, MT2A, CRISP2, SAXO5, KLHL15, LMOD2, CRISP3, CCT6B, AREG, EREG, COL17A1, SESN2, RND2, BTG3, TAMALIN

Column: 41598_2022_6752_MOESM8_ESM.xlsx-48_significantly_induced_genes-Alpha_vs_Alpha_E484K; 41598_2022_6752_MOESM13_ESM.xlsx-Alpha-48_genes-Unnamed_0; 41598_2022_6752_MOESM13_ESM.xlsx-Alpha_EK-48_genes-Unnamed_0
Caption: with the Beta variant15. Out of the 122 genes overexpressed in the Alpha+E484K patients, 6**7**  Supplementary Table 7
Genes (44): RNASE3, CDCA4, COXFA4L3, KLF10, CD24, PCOLCE2, KLHL15, SAXO5, OLFM4, LCN2, SLC28A3, CCT6B, GADD45B, SPRY1, LTF, CHIT1, LPO, PLAU, NRIP3, NECTIN4, LMOD2, IER5, AREG, MAFB, F3, TUBB6, EREG, TKTL2, SOCS3, BPI, DEFA4, COL17A1, CRISP3, CRISP2, INHBA, CTSG, MPO, HBEGF, VASN, CAMP, PIM3, SESN2, FUT4, SLC2A5

Column: 41598_2022_6752_MOESM8_ESM.xlsx-GSEA_for_48_genes-Unnamed_8
Caption: with the Beta variant15. Out of the 122 genes overexpressed in the Alpha+E484K patients, 6**7**  Supplementary Table 7
Genes (26): FUT4, BPI, HBEGF, CRISP3, SOCS3, PLAU, GADD45B, LTF, F3, DEFA4, CHIT1, INHBA, EREG, CD24, OLFM4, MPO, RNASE3, CTSG, LPO, SLC2A5, MAFB, CAMP, IER5, LCN2, AREG, KLF10

Column: 41598_2022_6752_MOESM10_ESM.xlsx-significantly_regulated_genes-Gene
Caption: discharge from the hospital, on average 25 days after first symptomology (Supplementary Tables 8, **9**)  Supplementary Table 9
Genes (1534): MARCKS, TACSTD2, CCDC102B, GK3, HMMR, PLAU, HMCN1, SAPCD2, KEL, CNGA4, IER3, IFITM1, ZNF415, PAQR8, CES1, CTSA, DBP, THBS1, ALDH1L2, ZNF544, SCRG1, CA4, GCM1, ZNF471, INHBC, ALDH5A1, INSC, AK4, KIF15, SNX22, PTGFRN, INHBA, FCRL1, KLHL3, EPGN, OAS3, H1-6, GPM6B, H2AC8, C1R, MRPL50, TSHR, TAS2R4, SLC35E4, NCAPH, OCM, FZD5, MPP3, SLC22A1, ZNF675, PAQR4, SPTLC3, RND2, ZNF285, RNASE1, F3, SERPINB10, RLN2, ZNF577, CDCA8, STAC, ZNF69, DUSP4, ITGB3, HCFC1R1, PLIN3, SLCO4A1, CNKSR2, KCND1, STX1A, ATF3, FCER2, MYO10, H2BC17, OR2B6, C3orf70, TRIP13, KCNH3, SLC22A23, ZNF260, DDIT4, NEXMIF, ZNF626, EPSTI1, LY6E, OPLAH, TCTN2, MEIKIN, PCSK6, ZNF607, ZCCHC2, PLPPR3, RGCC, MAPK12, ZNF527, TCL1A, MCM2, LY9, DOK3, HOXB2, IL1R2, CDH1, DBNDD1, ACSL1, SLC4A9, EXOC3L2, PIM3, SCN3B, SETD6, HROB, DLGAP5, VCAN, CACNA2D3, ZC3H12B, ABCB4, DMRTC2, CLEC1B, TNFRSF21, HAS1, ACOXL, IFIT1B, PRPF40B, TRIM32, SHCBP1, IL11, CACNA1C, SOFU1, CPEB4, SALL2, KIF4A, TROAP, EMP1, CXCL3, LARGE2, ZNF439, DMC1, CD63, FBXO6, SESN2, HERC5, MAFB, CHRM4, SMTNL1, DRC8, PDE2A, RASA4B, PARP9, ZNF141, FBN1, BIRC5, ZNF662, CNR1, GMPR, SLC2A5, CDC45, C4BPA, ZNF253, CDC20, CCNB1, ARRDC4, HIF1A, AKAP5, ZNF566, TYMS, LPO, TMC3, ARHGAP23, EPAS1, JAG1, CACNA1A, FAM3B, TP73, REEP2, GATM, TUFT1, IGIP, SIK1, DNAH6, AGRN, TMIGD2, PRDX4, APOBEC3B, ID3, IL18RAP, ZNF91, KDF1, TAS2R40, PPBP, ORC6, HK3, NXF3, GYG1, KIFC1, METRN, TMEM45A, TFAP4, NFIL3, COL4A2, ST8SIA1, TPST1, ZNF2, E2F2, COL5A1, IQGAP3, APCDD1, COL19A1, WEE2, GPX1, ZBTB43, BLK, SLC6A13, ZNF281, ACVR2B, CC2D2A, CCDC141, FCRL3, GDF15, CENPF, NRN1, JCHAIN, UMODL1, EVC, NME8, CELA1, TGM4, BCL11B, NRIP3, TMEM255B, NR4A3, SYN2, NUF2, KRT72, WDR62, CAV1, SCN4A, FNDC8, KIAA1958, SH2D1B, DMD, AGPAT5, UBE2J1, SOCS3, PRKG2, KMO, OLAH, SATB2, PPP1R15A, ZNF614, GPA33, HPN, HLA-DOA, DNAJC25, MYDGF, SLC29A2, ZMYND15, LMO7, ZNF17, BACH2, DNM1, ZNF135, NFKBIE, KIF18B, ZNF404, PAQR6, AMIGO1, SLC15A4, NCAPG, NIBAN2, SHROOM4, SERPINB2, PAPLN, SLCO5A1, RSAD2, GJB6, ZNF771, ZNF680, TKTL2, SLITRK4, CDCA4, PER1, NECAB2, SH3PXD2B, ROBO1, DOCK1, AIF1L, ALDOB, ZFP3, PLS3, ATP2C2, CC2D2B, HSF5, DSC2, DISC1, CRACD, ZNF572, INHBB, MYBL2, UNC5A, MAPKAPK2, ITGA7, TTK, ORC1, PTX3, PHF21A, UTS2, CCNP, RSPH9, SNED1, CKMT2, H4C8, GRN, ITGA9, ZNF573, HSP90B1, NMNAT2, ABCB1, NUDT12, JMJD6, LMF1, TG, MRM1, ETS1, GTSE1, KCNN3, PTTG1, NOCT, KNL1, IKZF3, ZNF485, TMEM119, NTSR1, ZBP1, TMEM253, GNA15, CDK20, ZFP30, FAM161A, COL23A1, DACH1, SLC26A8, AXIN2, MS4A1, CDCA3, SLPI, AGPAT2, FSIP2, CD19, ERBB3, CDON, IFI30, SEMA3A, LGALS3, DNAAF1, LCN10, VNN1, TMT1B, PDLIM4, MT1F, ZNRF3, GOLGA6C, ZNF501, WNT16, ZNF117, GPR171, PLEKHA1, HELZ2, SLC6A8, EDNRB, PLEKHH2, PLSCR1, CFB, EPDR1, KAZN, ZNF480, SHB, MAOA, LGALS1, CALD1, UBE2C, ZNF582, CD28, ZNF737, SIGLEC6, BBS5, IGSF22, OBSCN, STOM, CCR6, IGLL5, ZFP62, ZNF671, OOSP1, TMEM177, MMP19, CLEC2L, KCNH8, FANCF, LRRC27, VIM, DNAAF10, CEACAM8, GADD45A, RASA4, ZNF525, SERPINA9, TUBE1, CDKN2D, PCYT1B, ABCA13, INSL3, KLF9, STIL, SMIM10, EHHADH, HPDL, MMP28, TTYH1, DIAPH3, ZNF813, PLAG1, DCHS1, FKBP5, PFKFB2, C1orf74, ADAM9, NIPSNAP3B, PTGFR, HSD3B7, SPC25, UBALD2, DSCC1, EAF1, RGSL1, SH3YL1, SMIM3, ROPN1B, P4HA2, GINS1, CLEC12B, EPHB2, TXNDC2, USP54, CMTR2, FGFR4, B3GALT2, MMP8, MOSMO, AHR, COQ10A, LMNA, CHL1, RAB25, LOC728743, MPP2, KLF4, MAB21L3, CYP2U1, KREMEN1, ZNF181, NEXN, CCDC152, CDCA2, SIGLEC12, RBM20, RABGEF1, TRMT5, TCN2, ZFP14, SERPINA11, GARIN1A, HHLA2, SQLE, ERLIN1, FAM117B, UTS2B, ABLIM3, H3C4, XCL1, P2RX5, MT1X, ZNF229, JDP2, OTOF, HTRA1, DHDH, MPIG6B, KLF10, PROX2, PPT2, SHBG, FBXO39, HLA-DQA1, MSH2, LOXL4, TRMT13, CEACAM6, LIX1, BTG3, BACE2, TIMP1, CDC25C, KANK1, SLC1A2, SPEF2, MTSS2, GPRIN1, XAF1, DSC1, GPRC5D, PLPP3, NPR2, DHRS3, CLEC12A, RAI2, ZNF543, WFDC12, OLR1, LCN2, NECAB1, IHO1, CFAP45, HBEGF, PPM1J, LTF, SEPTIN4, RCVRN, ASGR2, SNURF, PLEKHH3, SYN1, DMTN, CDC6, CDCA5, TXNDC11, USP51, ZNF132, SIRPG, PRKACB, AREG, NOS3, IQCN, TPX2, C5orf47, ZNF382, SLC22A17, PLIN4, SIPA1L2, AGMAT, ZNF559, C14orf132, NFKBIA, SDC4, ECHDC3, GOLGA7B, SLC18A1, ZIK1, FOLR3, KIF20A, CCNA1, CCNA2, ZNF85, MBLAC2, DOCK6, HFE, COL13A1, PAPPA2, FAM86B2, RAD51, MKRN3, BEND7, DYNC1I1, HKDC1, SEMA3B, KANTR, UPP1, GAS2L3, EPCAM, JRKL, ZNF547, PLK2, ZNF549, BCL7A, CXCR5, FBLN7, CKM, INSL6, TMEM204, VPS9D1, ZNF28, CD200R1, GINS2, RIGI, CCIN, MELK, KLRG1, DZIP1L, TTC7B, CACNA1E, CA6, C21orf140, OBI1, PCDH9, RRH, RAB13, MUC1, COL17A1, ISG15, POLQ, HMGB3, CDT1, E2F1, PKIA, TRHDE, ZNF584, ATG9B, HP, KIF23, CD6, LVRN, ZNF546, AMHR2, RGL3, IGF2BP3, LIPH, ESPL1, TIGIT, PRRG2, IFI44, IGF1, SELENOP, ZNF595, CYP1A1, GRB10, CD22, BICDL2, TRPC1, GPR87, ZNF420, RASGEF1A, RGS16, ZNF157, BCL6, DEPDC7, SAMD14, TOM1L1, FFAR3, TDRD10, PID1, TRIM6, SEMA4F, H1-2, TLR5, H2BC5, NCAPG2, H4C4, RPH3A, SAMSN1, RORC, CENPE, CHEK1, CAMP, YAE1, UBE2L6, TGFB1I1, TRIB1, DTL, ZNF608, CENPU, TOB1, DAAM2, MERTK, ZNF226, GIMAP8, MGST1, IFITM3, ZNF502, MGLL, COL7A1, REM2, ZNF234, CLDN9, ZNF540, PRUNE2, ZNF80, SMIM18, PTCH1, ABCD2, FLVCR2, RMI2, MMACHC, CTHRC1, CCNB2, NRP1, PEAR1, MARCO, PLCD3, FITM2, KLF12, PLXNB3, ITLN2, NAPA, SIRT4, CCDC71L, ZNF175, OAS1, IL6, XKRX, TSPAN13, AK5, SNCA, SPC24, SCN2B, LMOD1, ENPP5, PTGS2, AGFG1, SCN1B, CARMIL1, GPNMB, PRR7, SCAI, UGCG, GCSAM, PMEPA1, CNDP1, ARHGAP42, APOBEC3A, UBE2S, RAB9B, CNR2, LACTB, SLC35A2, MAN1C1, MND1, CNIH2, NECTIN2, NAIP, MT1E, C17orf100, TEAD2, PRAG1, EXO1, NPAS2, GPR174, AK8, DENND2D, VASN, NELL2, ABHD12B, RNF175, TMIGD3, ZNF823, PHLDA1, ULBP2, MAP3K6, CYP7A1, ZNF681, ATOH8, CD24, TAS2R60, LRWD1, MYBPC3, NOXO1, ZNF232, ZNF773, RNASE3, CD248, SERINC2, MCM10, PTPRK, GRIP2, S1PR1, PRDM11, DYNLT5, SAP30, ZNF749, RPA4, CCT6B, ARG1, MCAM, GLDN, AKAP6, KCNK5, FBLN5, FSTL3, CD1C, GPR3, CTSL, PLEKHG4, ZNF567, BCAS4, GPR52, ZNF302, ZNF665, SH3D19, TXNRD3, GLIS2, ST14, PLK3, FGF9, MS4A3, BNIP5, S100A12, MN1, ARHGAP29, C3AR1, UBASH3A, CD40LG, CEP55, TOMM40L, PRRG4, SLC7A5, MYO7A, IL1R1, POU5F1, NPHP1, SAMD15, IER5, TRIM69, CCL2, PLK4, PI16, PLAAT1, CD72, FAM167A, STON1, ASF1A, PKMYT1, ZNF772, C1QTNF7, XK, MYL4, SLC51A, APBA1, ZNF74, HSPA4L, VPREB3, ZNF90, BUB1B, CDC42BPA, TCTN1, NEIL3, RNASE2, ABCA1, CSF1, MTARC1, TIMM10, OMG, NR3C2, P2RY1, ZNF599, PBK, OLFM4, CRABP2, TTC39A, IFIT5, ESCO2, ZNF563, SEPTIN1, FAM50B, TAS2R3, GSTO2, NUP210L, SUCNR1, ADAMTS2, PXMP4, ZNF891, VSIG10L, RAB1A, SPATC1, SDF2L1, ITPRIP, NOD2, BRCA2, ZNF347, ALS2CL, P3H4, ZNF600, IFIH1, CCDC85B, TMEM25, RIOK3, ANKRD34B, VSTM4, MCL1, RYR2, ZFP2, CORO2B, BMAL2, LHFPL4, TUBB6, FBXO15, SMARCD3, ZNF202, WNT10A, CDKN1A, LCMT2, NTNG2, ZNF860, ZNF790, RIMBP3, KCNE1, PHOSPHO2, MAGEE1, BPI, NUP43, FOSL1, ZNF23, CHMP7, KLHL42, ITGA1, TREML1, MAP1LC3B2, TRPV5, S100A8, WDR89, KCNK7, ELL2, PIP, SPAG8, ITGA2B, MS4A4A, VEGFC, A3GALT2, CBY1, IRS2, GABRR2, CXCL2, SIGLEC1, MKI67, EPPK1, CFAP58, PIGM, IFIT1, SLC4A3, SLC28A3, PELI1, ATP6V0C, FCER1A, MCTP2, EFHD1, CRISP3, NAV3, LAMB3, CRISP2, TCL1B, GRPEL1, USP44, PGS1, FCGR1A, CTSG, CENPM, CFAP43, ZNF684, H1-4, C2orf15, PRRT4, TICRR, CEACAM1, LOXHD1, ZFP82, PRC1, SLC27A2, ZNF792, PROS1, ZNF696, TRIM58, CKS2, F5, THEM4, CENPN, L3HYPDH, F12, ZNF33B, CA12, ARHGAP11A, CLU, LSMEM2, SIT1, CIMAP1B, FMO4, GPR143, TEDC2, ASIC1, IFI6, USB1, CNGB1, LMOD2, IL24, ZSCAN18, ENAM, NSG2, RASGRF2, OSGEPL1, PHF13, ZNF883, CCR7, GPR17, ALAS2, PPP1R14D, UNC45B, CFD, TMEM8B, FIGNL2, ALDH4A1, CDC25A, LONRF3, IL10, HOOK1, RNASE4, MCEMP1, CIT, AFF3, SMAD9, MEX3A, EXOSC4, ITGAM, SMIM10L2A, SACK1D, KLHL15, NRGN, VN1R1, AHNAK2, CDK1, CENPW, GPRC5C, PHACTR1, TMPRSS11D, FUT4, FAM86B1, TOP2A, TRAT1, PRG2, MAD2L1, HTRA3, CITED4, PLXNA2, IL1RN, FRMD4B, CKAP4, DDN, RGL1, SYT17, BRI3, ZCCHC18, PXT1, CST7, LILRB4, LHFPL6, HMGB2, TUBB4B, HBD, ZNF154, PM20D1, SPP1, ZNF571, GCNT4, YOD1, PMEL, ZBTB42, SOX8, IL7R, RUMY3, WDCP, ACOT7, ZNF793, PNPLA1, LDLR, SPATA21, FOXC1, CA11, C2, MCF2L, BUB1, PTGR1, ZNF257, ATG4D, PDE4C, RAB20, UBQLNL, AZU1, CD38, TNC, KIAA0319, EDAR, CDC42EP3, AANAT, MMP9, ZNF594, E2F8, C5orf63, MAP9, FAM241B, PCNA, SLC1A3, ITK, CEP295NL, TCN1, USP18, MTNAP1, CREG1, HJURP, GPR82, CD160, C8orf88, MAFG, FCGBP, C2orf66, ZNF829, CARD19, DNAH17, ERG, ZNF585B, SHE, CD83, E2F5, CD79A, GNG5, REC8, COL9A2, NOSTRIN, SFN, ARL4A, TMEM132A, MICU3, COXFA4L3, CLTCL1, RAB32, ZNF345, PHTF1, MZB1, TRAF5, ANLN, ZNF10, FAM20C, BANK1, CNN3, FRRS1, F2, SLAMF6, BAMBI, ETV7, DLL4, GADD45G, KLF5, B3GNT5, SYBU, RGPD1, AHSP, GRINA, MT2A, ACE2, TLR2, SEC11C, ZFP28, STAB1, GMNN, UPK3B, SIGLEC14, APOA2, CFAP54, OASL, PCOLCE2, TRIM22, COL5A3, HASPIN, IQCK, AEBP1, LOXL1, CDKN3, DYSF, ALPK3, GGH, CHIT1, ZNF419, ICAM1, UPB1, TNNT1, ERICH3, CMYA5, TTC9, CTNNAL1, TMEM132D, KNG1, GAS2L1, ZNF322, ZWINT, SPTA1, AURKB, TYSND1, RNF10, IFIT3, PSTPIP2, EFCAB12, TK1, OR52K2, PAIP2B, ZNF491, CMPK2, PRRG1, ZNF786, FABP5, FBXO43, FASLG, FAM186B, CD177, CACHD1, EDN1, ZNF470, SLC4A11, ZFP37, DDX60, CKAP2L, NXN, IQSEC3, GLDC, SLC66A1, CCDC127, INHBE, IFNL1, SPRY2, MPO, LRRN3, SKA1, CTSD, HPCAL4, ALPL, RRM2, SKA3, DEPDC1B, CETN3, HESX1, GIMAP6, ATP8A2, S100A9, TICAM1, BEGAIN, IFITM10, IGLON5, SPAG5, ZNF248, PGM5, HSPG2, GRAP, RHBDL1, PYCR1, HYKK, RASGEF1B, ATG2A, HEMK2, LDHAL6A, SPATS2L, APBB1, SMPDL3A, GPER1, LBH, ZNF528, STAB2, ARL8A, SLC4A10, ZNF550, FCMR, ZBTB4, TRABD2A, ZNF667, ZNF721, LHFPL2, CCDC150, EPHX2, CSRP2, FOXI1, NUSAP1, PIF1, CDR2L, FAM209B, FMNL3, CLP1, VSIG1, AP3B2, NEK2, ARFGEF3, IL18R1, ZNF677, CDHR3, H2BC12, KIF14, PGLYRP1, PDLIM7, SEMA4G, E2F7, FAM229B, ZNF613, DUSP5, ATP1B2, CD163, ZNF780B, ALDH1A2, IRGQ, CAMK4, CBS, CR2, CBR3, ODAD4, EGF, CNTNAP2, FASTKD5, ZNF658, PIMREG, SPIB, ANKRD2, BCL3, TFF3, LEF1, SPINK4, MXD3, GCNT7, NT5DC2, ZNF568, TSC22D3, CFAP210, PFKFB3, MKS1, RGS1, TREML4, FRMD3, MYL9, CLSPN, PRRT1, ZNF223, VEPH1, CMTM5, MAP1LC3B, SELP, ITM2C, WASF1, RUMY2, PRR16, TRPV4, TTC28, ZNF391, KLRB1, FOXO3, MORN4, TNFAIP3, LYPD4, FAXDC2, SERPING1, OAS2, EXPH5, NOC3L, TTC24, GTF2H2C, ZNF283, C1QB, PLK1, TNFRSF17, SMIM24, LTK, BEX1, ASAH2B, DEFA4, TCEAL9, NSG1, FAM20A, C4BPB, ZFP92, C12orf42, PARS2, ARL10, NR1I3, CTRC, CUX2, ZNF394, MKRN2OS, SCD, IRAK1BP1, LY6G6C, DBN1, EEIG1, H2AC13, FAM3D, SFRP1, GPR84, KLHL32, KIF11, GIMAP1, KIF2C, BATF, PCLAF, UBTD1, CSGALNACT2, CHGA, GNRHR, ZNF578, EIF2AK2, KCNQ4, PLSCR4, NRCAM, SHISA4, ETS2, MX1, FHDC1, NACAD, DTX1, FCRLA, ALOX12B, CHKA, HLX, H4C3, GIN1, CD2, ABLIM1, TNFRSF25, KLHDC7B, MROH6, CD200, TARM1, SH3PXD2A, RSPH14, ARHGDIA, ETV5, ZNF225, DEPDC1, MARVELD2, SPHK1, FLT3LG, FAM151B, MMEL1, RECQL4, TCF7, SERPINF1, PASK, BOK, ASPM, GADD45B, EPOP, NHLRC1, NAP1L2, ARMCX2, THNSL1, ZNF19, PKHD1L1, ZC3H12A, LGALS9B, STOX2, SLC12A3, TNFRSF12A, GARIN1B, IFI44L, SMOX, NPTXR, ZNF610, FBN2, ZNF354C, PRKCG, RFPL2, RAD51AP1, FBLN2, CRIP3, PAX5, ANXA10, SNAI1, FCRL2, IRF7, ETF1, JCAD, SLC7A8, CAPN13, GPR15, KIRREL3, RCAN3, PLP2, LGALSL, ZNF727, TESPA1, ZNF418, PURA, PIWIL4, ASPH, ZNF414, PLD4, LAP3, GIMAP7, HTR2B, P2RY10, MSRB3, NT5E, KLF8, CD9, CCDC66, ZNF287, NMT2, ANXA3, ADGRA3, KCNS1, SLC30A1, MUC19, ZNF30, MACIR, CR1L, PHC2, OLFM2, IFI27, MAPK6, CPOX, ZDHHC19, MCM4, SPI1, KLHL13, EREG, IRAK3, RIPOR3, ANKEF1, PCDHGC3, CCDC83, ERV3-1, MAFF, C17orf107, TAMALIN, AKR1E2, TENT5A, SLC6A9, ACSL6, GALNT14, ACSS3, N4BP3, ZNF486, NIBAN3, CD3G, CLEC5A, KLHDC8A, RAP1GAP, TBC1D4, ZNF84
